Source: Rummagene, which extracts columns of genes from supplementary tables. Genes are given as human symbols even where the study used another organism, and not in the table's order.

Genes (19): KCNQ1, GNAS, IL1A, MEST, GRB10, PEG3, PEG10, NNAT, BLCAP, FAM50B, RB1, ZIM2, L3MBTL1, DIRAS3, MAGEL2, HERC3, IGF2, NDN, NAP1L5
Column: v1.xml-Table_1-Associated_transcriptsb

Genes (21): SGCE, GNAS, PEG3, DLK1, MEST, CDKN1C, MKRN3, RTL1, GRB10, CPA4, DLX5, NNAT, WT1, KCNQ1, RB1, PEG10, SLC67A1, SNURF, L3MBTL1, TP73, IGF2
Column: v1.xml-Table_2-Gene

Paper: PMC3683658
